Source: Rummagene, which extracts columns of genes from supplementary tables. Genes are given as human symbols even where the study used another organism, and not in the table's order.

Genes (8): ABCC1, CSF1, GARRE1, ITGA2, ITGB4, MICAL1, OLFML3, PDLIM7
Column: ijms-25-09388.nxml-Table_3-Protein_Name

Paper: PMC11395630
